Paper: PMC11049160
Gene lists read by software from the paper's tables and supplementary files (Rummagene). Names were converted to human gene symbols, whatever the organism studied; row order is not kept.

Column: genes-15-00394.nxml-Table_3-Gene
Genes (10): MKS1 SH2B1 BBS1 RPGRIP1L VPS13B TUB BBS9 PCSK1 SDCCAG8 SEMA3F
